Paper: PMC6090951
Gene lists read by software from the paper's tables and supplementary files (Rummagene). Names were converted to human gene symbols, whatever the organism studied; row order is not kept.

Column: 12263_2018_613_MOESM1_ESM.docx-0-Table_S1_Details_of_the_71_SNPs_used_to_construct_the_weighted_BMI_genetic_risk_score_17
Caption: Core of the University of California Davis (California, USA) [28]. Data were generated on **1**  Table S1. Details of the 71 SNPs used to construct the weighted BMI genetic risk score. Table S2. Path coefficients, direct and total effect estimates: The role of conditional relative weight gain as a mediator of the association between the weighted genetic risk score (wGRS) and BMI at 18 years of age. Table S3. Association between the 71 SNPs and BMI at 18 years. Figure S1. Principal component analysis plot comparing the Birth to Twenty Plus participants’ genetic variation to various African populations following quality control. A total of 83% of genetic variation is captured by PC 1 (60.5%) and PC 2 (22.5%). Figure S2. Flowchart displaying the selection of BMI related SNPs for inclusion in the weighted BMI genetic risk score. Figure S3. Schematic diagram for the mediation analysis to assess whether the association between wGRS and obesity risk at 18 years was mediated by growth. Figure S4. Distribution of the weighted genetic risk score for adult BMI in the Birth to Twenty Plus cohort. Figure S5. The average BMI (standard deviation bars) values from 5 to 18 years in the Birth to Twenty Plus cohort. (DOCX 288 kb)
Genes (40): SMG6 RALYL INO80E SEC16B GRP FHIT ATP2A1 GALNT10 TBXT RARB EPB41L4B TLR4 ETS2 KAT8 FOXO3 TCF7L2 ASB4 CBLN1 CCDC171 ILRUN DMXL2 MTCH2 TOMM40 HSD17B12 NEGR1 GRID1 TFAP2B TRIM66 NAV1 ERBB4 AGBL4 MC4R KCTD15 QPCTL BCDIN3D LINGO2 POC5 TAL1 NRXN3 LRP1B
